Paper: PMC10030950 (part 1 of 2)
Gene lists read by software from the paper's tables and supplementary files (Rummagene). Names were converted to human gene symbols, whatever the organism studied; row order is not kept.

Column: Table_2.xlsx-TFs-Unnamed_1
Caption: one of the most comprehensive TF databases of genome-wide TFs and cofactors (26) ( **Supplementary Table 2**)  Click here for additional data file
Genes (1634): SNAI3, ARID1B, DPRX, GATA3, PBX3, FOXS1, TCF7, PAX4, ZNF737, ZNF490, CEBPE, MBD1, BARX1, MYBL1, NPAS4, HMGB1, STAT5A, IRX6, NFIX, ZNF780A, ZNF99, PRRX1, GMEB1, PRDM12, JUNB, ZNF404, HES1, TBXT, VSX2, EPAS1, ZSCAN29, ATF4, DUX4, PLAGL1, ZNF836, L3MBTL3, JUND, ZNF286A, PAX2, PKNOX1, ZNF691, ZNF639, EGR3, PRDM16, ZSCAN10, SREBF1, ZBTB35, ZNF561, MEIS3, CAMTA2, BARX2, CIZ1, MKX, POU3F1, ZNF582, ZNF860, ZNF169, ZNF565, REST, STAT3, THAP5, ZNF491, NFIL3, ZNF664, SMAD2, ZNF75D, ETV6, ASCL1, SOX6, LIN28A, PIAS1, ZBTB6, BATF, ZNF566, ZNF780B, ZNF256, AHR, FOXN4, ELF2, DMTF1, AFF3, SMAD3, FOXJ3, ARID4A, CSRNP1, ZNF670, GPBP1L1, ZNF23, TFCP2, TEF, ISL1, LBX1, ZNF233, ZNF747, NFIA, ZNF512, ZNF705A, E4F1, ZNF735, YEATS4, MYC, TCF15, DMRTA1, MNX1, KLF1, MTA1, RELB, STAT6, UNCX, TEAD3, L3MBTL1, KHSRP, RUNX1, HSF4, ZKSCAN1, HOXA7, ZNF226, NKX6-2, FOXD2, PLAGL2, LMX1B, EGR1, ZNF320, ZNF20, HMX2, ZNF438, ZNF583, PMS1, ZNF324, ZNF385B, SP4, ZNF596, IRF4, POU6F2, ZNF207, TFB1M, PTF1A, ZNF57, NKX6-3, ZNF707, ZNF773, CREB3, HAND1, FOXO6, ZNF883, DACH2, ZNF257, KLF2, HIC2, MAFK, POU3F4, THRB, ZNF696, ZFAT, ZNF37A, SUB1, TCFL5, NR1H2, ZNF527, ESRRB, SOX8, ZNF318, LHX2, SETBP1, ATF2, ZNF629, LHX5, NKX1-2, HSFY2, MYT1, ELK4, ZNF622, HIVEP1, SOX18, MSGN1, MBD4, DDIT3, ZNF792, ZNF761, ZNF230, ZKSCAN2, ONECUT2, ZNF557, KLF9, ZNF615, NEUROG3, SOX4, CREBRF, NFE2L3, ZSCAN5B, ZNF646, NFX1, DMBX1, ZSCAN31, DMRT2, ZNF268, ZNF117, ZNF432, NFATC3, BHLHA9, ZNF469, E2F3, ZNF134, ZNF888, SIX4, KLF5, PRDM1, ZNF415, ZIM3, CEBPD, NR0B2, ZNF483, OLIG1, ESRRG, ZNF772, PAX9, VENTX, ZNF562, ZNF222, ZNF213, MLLT10, ETV3L, FOXA2, ZFP3, ZNF19, ZBTB17, ZFHX2, ZNF112, ZNF665, ZNF823, ZNF649, ZNF354C, ZXDA, TBX19, KLF4, ZNF44, RFX3, ARID4B, ZNF706, OTX2, ZNF623, CDIP1, FOXO1, HNF4A, ZNF444, ZNF813, ZNF714, ZNF24, HOXA5, ZNF174, PURG, OVOL3, MEOX2, TFEC, ZNF304, TTF1, ZBTB18, PDX1, CCDC169-SOHLH2, REPIN1, SMARCC1, ZNF763, ZNF674, CENPX, ZNF277, CUX2, OVOL2, NFRKB, TBX21, SMAD9, ZNF559, ZNF677, DLX2, ZNF704, RCOR3, GLI2, TPRX1, FEV, ZSCAN5A, CPHXL, LHX4, DMRTA2, TLX3, ATOH7, ELK1, NR2C1, SOX5, ZNF316, AFF4, KMT2C, ZNF880, PHTF1, KLF14, ZNF530, ZNF766, HINFP, LRRFIP2, MIXL1, SCRT1, ZFP30, GLI4, TSHZ2, ZNF12, ARID2, HOXD11, CEBPB, AFF2, ZBTB34, SP7, ZNF93, ZFP92, ZNF875, ZFHX4, ZNF778, RORC, CBFB, NR4A3, CSDE1, SPDEF, SOX9, IRF6, ZNF132, ZKSCAN8, AEBP2, CTCF, LRRFIP1, NKX1-1, RHOXF2, SATB1, GBX1, ZNF227, TBX20, TAL2, TSC22D4, ZNF142, ETV2, NR2F2, ZNF560, ZEB2, ZNF343, KLF13, FOXD4L1, SALL1, ZXDC, ZNF493, ZNF543, SIM1, FOXN2, DNAJC1, SOHLH2, NKRF, SREBF2, ZNF484, ZNF783, ZNF699, BCL6B, ZNF136, TBR1, MEF2D, DLX5, ZMIZ1, ZNF662, IKZF3, GLI3, ZNF165, SALL3, MYT1L, ZBED4, HLX, IRF1, FOXJ1, SAMD11, TEAD1, ZNF107, ZBED3, MIDEAS, ZNF556, DLX1, HOXC11, HOXC8, TERF2, KRABD5, FOXI3, NR2E3, ZNF146, IRX2, NEUROD4, CDX4, PRRX2, ZNF667, NFIC, ZNF564, CARHSP1, RORB, NKX3-1, ZNF248, TBX18, MGA, HOXB8, ZNF846, ELF5, THAP7, ID3, LHX1, ZNF524, ZNF746, ZNF419, ZKSCAN3, MLXIPL, CC2D1A, PRDM6, ZNF8, HES5, OTX1, WDHD1, ZNF214, ZNF692, VEZF1, BCL6, CDX2, PRDM10, ZNF513, RBPJL, ZNF414, HES7, ZHX3, FOXP2, GRHL1, ZNF347, MTF1, HELT, ASCL2, FEZF1, SNAI2, RHOXF1, ZNF189, NKX2-4, GSX1, NKX6-1, ZNF700, ZNF460, PROX2, ZNF507, TRERF1, NKX2-2, E2F7, PAXBP1, ZNF205, THAP9, ZGLP1, ZNF479, TCF7L2, TERB1, FOXR2, ZNF705G, ZNF45, RFX7, ZNF366, FOXQ1, HSF2, SP3, ZNF808, SIX3, ZBTB11, ZNF83, NCOR1, RERE, ZNF616, TCF7L1, ZNF200, GTF2I, CREB5, ZNF430, NEUROG2, HMG20A, NANOG, ZNF500, CASZ1, ZNF589, ZNF676, DLX4, ZNF354B, ZSCAN12, THAP11, ZBTB16, SOX30, DUXA, ZNF548, ZNF516, ZNF709, DNAJC2, POU3F3, SP1, POU2F2, MYSM1, HOXC4, RAX, JUN, ZNF287, VDR, ZBTB43, ZNF417, ZNF718, ATMIN, FOXA3, SETDB1, SPZ1, BARHL2, TFAP2A, ARID5B, TCF12, HOXB13, HOXB2, ERG, TEAD2, TFCP2L1, ZNF536, EBF1, ZNF782, ZBTB37, XPA, ZNF835, ZFP69, FOXG1, ZNF610, MZF1, ZNF671, LITAF, SP2, EVX1, THRA, TBX22, NFATC4, GRHL2, ZSCAN21, ZBTB8B, ONECUT1, HMGB2, TBX10, FIZ1, SMARCA1, PAX3, ZNF121, YBX2, ETS1, FOXI1, FOXJ2, RREB1, GFI1, THAP2, TCF4, CREB3L3, ZNF689, POU2F3, ZNF292, ZNF22, TLX1, ZNF613, SCX, UBTFL1, CDX1, ZNF10, FOXA1, IRX3, KLF16, ZNF580, KLF18, ZNF563, ZFP69B, ZNF518A, PPARA, NR2F1, ZBTB42, ZNF799, ZNF532, ZNF135, ETV7, ZNF280A, ZNF133, HOXD3, ZNF326, FOS, TBX5, HOXD12, ZNF771, ZNF573, PRDM4, DLX6, ZNF267, HOXC13, TCF19, ZNF433, FOXB1, GSC, ZNF821, ATF3, SIX2, ZNF398, GATAD2A, SOX13, ZNF595, MSX2, LCOR, ZBTB26, ZNF587B, ARNT, ZNF518B, ZNF878, NKX3-2, THAP6, MYCN, ZNF529, SP100, CREB1, ZNF497, ZNF708, NEUROD1, MECP2, ZNF70, ZNF14, AIRE, ZNF470, TADA2B, ZNF16, ZNF740, ZNF770, ZNF17, TCF3, ZNF620, OLIG2, PBX4, ZXDB, SOX21, ZNF319, PIAS2, SMAD1, SPIC, LEF1, TFAP2E, ZNF570, ZNF385A, EVX2, ESR1, ZBTB44, ZNF212, ZNF181, RFX1, BCLAF1, NANOGNB, ZNF630, FOXC1, ZNF793, ZNF34, HOXB7, DBP, MXD4, ELK3, NFYC, ZNF787, GTF2IRD1, ZNF410, CENPA, TSC22D3, ANHX, PKNOX2, HDX, ZNF215, TSC22D1, ZBTB49, ZNF816, HIVEP2, PAX6, TOX, ZNF641, EHF, ZNF621, BARHL1, HSFX4, ZNF683, RARG, AFF1, GTF2IRD2, TP63, GTF3A, TMF1, ZFP41, ZNF48, HMGA1, DMRTC1, POU5F1, HOXA9, TFDP1, ZFHX3, ZNFX1, RAG1, ALX4, LYAR, ZNF317, GATAD1, STAT2, GCM2, RFX2, ZFY, MLXIP, ZSCAN4, NME2, ZNF600, HOXA10, NEUROG1, PRDM15, MEIOSIN, TOX2, ZNF525, ZNF208, THAP4, POU1F1, ZNF383, ZNF429, HOPX, SHOX, MEIS2, MTA2, FERD3L, ZNF85, ZNF658, ZNF251, NR3C1, E2F6, ZNF599, PITX3, GABPB1, ZBTB45, ARID1A, JAZF1, ZNF519, RFX8, SRF, BACH2, ZSCAN16, HBP1, ZNF440, HOXD1, MEIS1, ZNF716, BORCS8-MEF2B, FOXD4L6, ZNF394, SP140L, ZNF324B, ETV3, HOXB3, ZNF627, NR0B1, ZNF236, MAEL, ZBTB1, ZNF728, FOXK1, DMRT3, ZNF626, THYN1, ZNF382, ZNF827, ZFP42, GFI1B, TFE3, SIX1, TBX2, RHOXF2B, GPBP1, ZNF235, PAX1, E2F4, HEY1, NFE2L1, ZNF554, MEF2A, HOXB4, ZBTB24, ETV1, GABPA, SP6, FOXC2, ZSCAN30, ZNF619, ZNF648, SIM2, ZNF512B, ZNF273, ZBTB41, POU4F2, LIN28B, PLEK, CREBZF, ZFPM2, ZNF32, EGR4, PAX8, RXRG, HOMEZ, ZNF92, GLIS3, ZNF155, YY1, UBP1, NCOA1, ZNF436, HMGXB4, IRF2, FOXM1, ZNF211, IRX4, ZNF300, ZNF546, ZNF695, FAM170A, BHLHE40, ZNF124, POU6F1, NKX2-6, STAT5B, TCF24, ARID5A, AHRR, ZNF502, BACH1, ZSCAN9, PBX1, IRF7, ZNF221, FOXR1, ZNF829, NR1D1, ELF1, ZNF91, TWIST2, FOXD4L4, ZNF607, THAP3, NR2C2, ZNF416, TLX2, MBD3, BAZ2A, KLF12, ZNF454, TCF23, PRDM14, RFX6, ZNF625, CEBPZ, GZF1, BHLHA15, PBRM1, ZNF764, HES4, USF3, FOXB2, ZNF341, NR5A1, PITX2, TULP4, HHEX, MYCL, FOXL1, ZNF350, INSM2, YBX1, MYBL2, ASCL5, NFE2L2, FOXE1, SIX5, ZNF362, ZBTB38, TWIST1, SP8, ZNF680, ALX3, HES2, TFEB, AR, NR1H3, DEAF1, ZNF395, PAX7, MEF2C, SOX7, ZBED5, ZNF660, PROX1, ZNF239, ZNF296, ZNF253, ZBTB21, ISX, ZNF396, FOXD3, RBAK, ZNF865, CNBP, CENPS, GSC2, NRF1, ZNF80, GATAD2B, ZNF597, HIVEP3, HOXA2, FOXP3, ZNF713, POU5F2, GLMP, KLF15, CREB3L2, MLX, ZBTB4, ZFP28, NR4A2, TFAP2D, CLOCK, THAP8, ZNF69, YY2, LBX2, FOXF1, ZNF586, ZNF485, ZNF143, ZNF7, GLIS2, NR1I2, PHOX2A, PITX1, NOBOX, ZBTB25, TGIF1, SNAPC4, PPARD, DMRTB1, HIC1, ZNF354A, VAX1, ZNF274, OVOL1, ZNF526, ZNF697, ZNF581, MNT, GBX2, ZNF805, ZNF280C, FOXE3, ZNF765, MSC, ZNF98, NOTO, CREM, PURB, MXD3, NKX2-3, ZNF28, POU4F1, MAZ, ZMIZ2, KLF11, ZNF74, ZNF75A, MIER3, HNF4G, MXD1, TOX4, NR2F6, TFDP2, BLZF1, FOXP4, RFXANK, ZNF574, ZNF81, ZNF775, RUNX2, ZNF540, ZNF407, ZBTB14, GMEB2, ZNF669, CAMTA1, HIF1A, PRDM8, SP5, ZNF723, WIZ, IRX5, ZNF138, CTCFL, NSD2, HSF5, ZNF678, CREB3L1, STAT1, ZNF784, TGIF2, ZNF446, ZNF506, ZNF234, OTP, PLSCR1, ZNF431, ZNF528, TBX3, CAPN15, MIS18BP1, ZNF687, LMX1A, ZHX1, ZNF844, GON4L, EBF4, ELF4, FOXI2, NKX2-5, SFPQ, ATF7, PATZ1, ZGPAT, TFAP2B, ZNF232, ZNF311, SOX10, ZNF426, IRF5, ZBTB2, ZNF408, RUNX3, ZFP64, PPARG, ZNF558, ZKSCAN4, ZBTB3, ZNF785, ZNF77, AKNA, POU4F3, CEBPA, ZNF148, ZNF439, FOXN1, ZNF33B, POU3F2, TBX4, ZNF628, ZNF442, NHLH2, ZIK1, HOXD4, ZNF337, SSRP1, DMRTC1B, HOXD8, ZNF250, ZNF559-ZNF177, ZNF541, SMARCC2, BHLHE22, ZSCAN18, TFAP4, SP140, ZNF814, USF1, FOSL1, HOXB6, ZNF534, ZNF266, MYEF2, KLF8, ZNF614, ZBTB7C, ZIC4, ZNF335, MAF1, LYL1, POU5F1B, ZNF225, ZBTB7A, MBD2, FOXH1, TOX3, ZNF260, NPAS2, ZBED6, ZNF552, ZFTA, LEUTX, ZNF18, HSF1, HESX1, E2F1, ZNF449, MAFA, KLF3, ZNF653, UBTF, HMGA2, MYOG, ZNF705B, NFKB1, CSDC2, RFX4, SOX15, TADA2A, GCM1, DACH1, ZSCAN32, ZNF480, CREBL2, RELA, ZNF223, MAFG, ZNF461, HMGB4, ZNF567, ZNF329, ZNF282, ASCL3, E2F8, SALL2, SOX14, SATB2, NCOR2, ZNF705D, NEUROD2, ZKSCAN5, FOXN3, BNC2, ZNF605, ZNF276, TERF1, STAT4, ZNF114, HLF, HOXA13, DBX1, ZNF521, ZNF254, SMAD5, ZNF141, ARID3A, NFIB, ZNF550, HOXA4, RBPJ, ZNF425, TULP2, ZNF217, TGIF2LX, ZNF655, ZNF397, ZNF544, ZSCAN23, ETV4, PEG3, ZNF202, ZBED1, ZNF331, NKX2-1, ZNF608, ZNF281, ESRRA, ZNF768, ZNF358, ZNF90, TULP3, ZNF555, SOHLH1, MSX1, ZNF579, DRGX, ZNF575, HOXC6, ZNF891, ZNF264, ZNF180, ZBTB48, ZNF79, BNC1, ZNF487, CDC5L, PHOX2B, TRPS1, ZNF568, ZNF302, HEYL, RXRB, SOX11, ZNF76, ALX1, ZNF263, ZNF594, ZNF468, SMAD6, ZNF652, FOXO4, ZNF732, ZNF571, ZNF606, ZNF572, PRDM11, GSX2, ZFP36L2, SMARCAL1, ISL2, ID1, ZNF517, ATF1, WT1, CREB3L4, ZNF668, ZNF2, SMAD7, ZNF786, LTF, EN1, NR1H4, ZNF852, BSX, SALL4, ZNF777, ZNF789, IRF8, MESP2, IKZF1, PIAS4, ZNF35, TFAM, ZNF569, HMGB3, CUX1, ZNF345, PRDM5, ZIC5, USF2, HNF1B, ZBTB40, MYF6, ZNF423, ZNF275, ETS2, TP53, ZNF66, ZFX, TSC22D2, SON, ELF3, EBF2, ZNF197, ZNF577, RAX2, SCRT2, ANKRD30A, EN2, EBF3, ZFP90, HOXC10, ZNF140, ZNF175, BCL11B, VAX2, HMG20B, ETV5, HEY2, ID2, ZNF25, ARNT2, NANOGP8, ZBTB22, ATF5, TFDP3, ZNF592, CARF, ZNF654, ZNF776, ZNF774, RORA, BMAL1, CEBPG, ZNF492, MAFF, THAP12, CRX, NFE2, ZNF736, ZBTB10, POU2F1, ZNF496, ZNF280B, ZNF43, RCOR1, ZNF587, HOXA6, ZNF100, ZNF441, IKZF2, GATA5, SOX3, PURA, HOXD10, ZNF710, ZNF391, ZBED2, ATF6, ZNF285, NHLH1, CSRNP2, SRY, ARX, ZNF726, HIF3A, OLIG3, ZNF219, FOXF2, NFKB2, HOXA11, MAX, ZNF749, SPIB, BATF2, SLC2A4RG, KLF6, HOXC12, NKX2-8, NR4A1, SP9, LHX9, SHOX2, ZNF845, SP110, FOXD4L3, NFYA, BATF3, MECOM, ZNF443, NFATC2, ZNF701, ARID3C, MTA3, SIX6, ZBTB33, NFYB, KLF17, ZNF841, ZNF681, PRDM9, ST18, NR5A2, MYF5, FLI1, HMX3, ZNF384, GTF2IRD2B, ZNF486, ZFP91, HSFX1, NR2E1, TFAP2C, ID4, ZNF585A, TBX1, NR6A1, MYB, ZNF750, HSFY1, ZIC3, MIER1, JARID2, FOXD1, ZNF672, ZNF624, AHCTF1, ARGFX, RCOR2, ZNF467, MYOD1, CPEB1, ZBTB12, ZNF511, NR3C2, NR1I3, MXI1, TET2, DUXB, ZNF283, ZNF280D, ZFP37, SOX17, GRHL3, HES6, ZSCAN22, KLF10, RARA, OSR2, TSHZ3, GATA4, ZNF730, ZIC1, NPAS1, ZFP62, ZBTB32, ZKSCAN7, IRX1, ZNF724, ZNF510, ARID3B, INSM1, ZFP57, ZNF501, ZNF71, CENPT, ZNF609, BMAL2, TULP1, PROP1, ADNP2, ZNF471, TAL1, HOXA1, ERF, ZNF837, ZSCAN1, MEF2B, FOSB, ZNF717, LHX6, ONECUT3, ZBTB39, PRDM2, ZNF84, ZFPM1, HOXB5, SMAD4, SMARCE1, ZNF333, HOXB9, MEOX1, ZNF800, CSRNP3, EGR2, ZFP14, ZNF367, DLX3, ATOH8, ZNF584, GATA1, REL, VSX1, ZNF334, KIAA1549, HOXD13, ZBTB20, ZNF30, ZBTB7B, ZSCAN5C, HSFX3, ZFP36L1, FOXP1, BHLHE41, IKZF5, ZBTB5, ZNF831, ZBTB47, BBX, ZNF675, HMGXB3, ZNF229, IKZF4, GLIS1, ZNF679, ZNF618, NRL, MAFB, ZIM2, RXRA, ZNF721, XBP1, ZNF184, NPAS3, ZSCAN20, THAP10, FOXD4L5, SOX12, HES3, FOXD4, BHLHE23, ZNF418, TSHZ1, ZIC2, ZBTB8A, ZNF182, IRF9, NFAT5, ADNP, HSFX2, ZNF551, ZNF727, ZNF322, ZNF850, PHB1, SPI1, TAX1BP1, ZNF547, FOXO3, RBCK1, ATF6B, SEBOX, PAX5, YBX3, MITF, MAF, THAP1, MYRF, HNF1A, DMRT1, ZNF154, ZNF157, HOXB1, ZNF3, ZNF488, ZNF514, NR1D2, HMBOX1, NFXL1, FOSL2, LHX3, HOXC9, EMX2, HOXC5, SNAI1, ZNF420, ZNF879, CIC, MYRFL, PIAS3, PBX2, NFATC1, ZNF462, NEUROD6, GATA6, IRF3, ZNF644, FIGLA, TCF25, TUB, MYNN, ZNF101, ZNF195, DMRTC2, ZFP1, ZSCAN2, ZNF224, ZFP82, TBX6, LCORL, ZSCAN26, TCF21, E2F5, ZNF578, ZHX2, ATOH1, ZNF688, ZSCAN25, LHX8, EOMES, KLF7, ZNF26, ZNF41, ZEB1, TBX15, HOXA3, ZNF611, CCDC88A, JDP2, ZNF853, ZNF549, GCFC2, ZNF503, ZFP2, ZNF684, GABPB2, TEAD4, ZNF729, ZNF33A, SOX2, GATA2, ZNF790, BAZ2B, ZNF160, PREB, PARP12, ASCL4, SETDB2, RARB, L3MBTL4, OSR1, ZNF711, FEZF2, RFX5, ZNF445, ZNF284, HAND2, ZNF576, TGIF2LY, DBX2, HOXD9, MESP1, EMX1, ZBTB46, GLI1, ZNF473, HMX1, ESX1, FOXL2, ZNF585B, BCL11A, PRDM13, ZNF791, SOX1, PLAG1, FOXK2, ZNF177, ESR2, RLF, TP73, ZNF682, E2F2, PGR

Column: Table_2.xlsx-TFs-Unnamed_2
Caption: one of the most comprehensive TF databases of genome-wide TFs and cofactors (26) ( **Supplementary Table 2**)  Click here for additional data file
Genes (1638): GLI4, TULP2, NR0B1, GZF1, USF1, THAP1, ISX, SIX1, MSX2, ZNF622, POU4F3, YBX2, ZNF547, POU4F1, ZNF81, ELF2, SOX4, INSM1, ZNF320, NCOR2, ZFP36L2, ZNF773, PRDM4, ZFHX4, ZNF551, CTCFL, KLF1, MGA, MYC, ZNF66, TP73, ZNF232, CC2D1A, ZNF746, MLXIP, ZNF687, ZSCAN23, ZNF519, SFPQ, ZNF26, NOTO, NFE2L1, ZNF514, TBX10, ZNF267, NR2F1, HOXA3, ZXDA, RARA, SP5, ZSCAN25, KHSRP, POU3F2, PHB1, TAX1BP1, FOXN4, FIGLA, ZNF142, SNAPC4, YY2, TFAM, SP110, PLAG1, TERB1, HSFX2, ZNF763, HOPX, ZNF630, ADNP2, LHX2, ASCL1, POU5F1, EMX2, ETS2, ZNF621, ZNF215, ZNF575, ZNF557, ZNF550, ZNF845, ZNF135, MAZ, ZNF311, PRDM15, ZNF440, CUX2, TADA2B, SSRP1, PBRM1, SON, PMS1, FOXP2, TBX21, ZBTB2, FAM170A, RHOXF1, UNCX, ZNF892, MEIS2, LCORL, HES5, ZNF639, EBF1, ZNF175, HOXA1, KLF3, VSX1, ZBTB8B, GFI1B, E2F5, HESX1, ZBTB6, TSC22D2, E2F1, PAX2, TFEB, ZNF254, RFX2, MTF1, ZNF77, TFAP2A, ZFP1, CASZ1, ZNF813, ZNF277, RFX5, ZNF462, GTF2IRD1, XPA, ZNF345, GRHL3, NPAS3, SIX4, DMRTC2, LHX3, HOXD3, ZHX1, NR4A3, PRDM1, ZNF597, RBPJ, AKNA, RERE, WT1, TGIF2, SEBOX, IKZF3, ETV4, JARID2, BBX, GCFC2, TCF12, JDP2, ZBED1, STAT5A, ESR1, ZNF75A, HOXA10, ZBTB44, EGR2, ZNF425, ARID3C, ZNF784, ELF5, ZNF76, FOXK2, HSFY1, DMRTB1, ZNF274, ZNF628, ZNF846, ZHX2, PAX5, ZNF544, TCF21, HIC2, ZNF880, PKNOX2, MEIOSIN, ZNF24, THRA, MXI1, SALL1, NFYC, GTF2I, ZNF174, ZNF554, IRF9, AHR, IKZF5, KMT2C, NHLH1, BSX, HOXC6, ZNF541, HOXC10, ZNF100, ZNF829, FOXA2, TEF, OVOL3, TCF15, PRDM12, ZNF805, HIC1, SOX17, HSF4, PITX3, ZNF83, PPARG, CENPX, CDX2, ZNF556, RAX2, GATA4, ZNF669, BMAL1, ZNF354B, SMARCA1, NFE2, ZNF564, ZNF382, KLF4, ZNF292, ZNF574, ZNF487, ZNF148, SREBF1, ZNF516, CREB1, ZNF853, TEAD2, LRRFIP2, TFAP2E, ZNF608, MAFF, NEUROG3, HOXB1, TCF4, TRERF1, SP100, EOMES, ZNF318, ZNF282, EBF2, ZNF112, CAMTA1, IRF6, ZSCAN4, ZNF101, DUX4, ZNF460, ZNF740, ZNF567, ZFP92, ESRRB, E4F1, ZNF772, UBTF, TBX3, DBP, FOXO4, ZNF92, TCF24, KLF16, ZNF652, SMARCE1, AHRR, OLIG1, NKX6-3, ZNF35, ZNF717, ZFP14, ZBTB16, XBP1, NEUROD6, ZIK1, PROX1, ZBTB40, ZNF707, ZNF146, PAX3, PAX1, LYL1, ATF3, PRDM16, STAT3, ZNF397, FOXO3, MYBL2, ZNF790, FOXI2, POU3F4, NFE2L3, FOXN2, NKX3-1, ZNF787, ZNF266, IRX2, ONECUT1, DBX2, GON4L, ZNF317, MAFB, ZNF337, TCFL5, REPIN1, ZNF610, ZNF560, ZNF837, MAFK, ZNF41, TFAP2D, ZNF793, DACH1, ZBTB47, ZBTB10, ZNF821, ZBTB45, FOS, ARID1A, MAF1, THAP12, IKZF4, HOXB8, FIZ1, ZNF492, ZNF679, ZNF239, PBX4, ZFP62, E2F6, UBTFL1, DPRX, ZNF594, BARX1, ZNF701, FEZF2, NANOG, NFATC4, ZNF358, ZNF678, HOXD1, PAX7, ZNF705D, KLF14, NCOA1, ANHX, ZNF875, ZNF445, ZNF513, ZNF268, ZNF280D, TFEC, ZNF736, IRX1, ZNF221, ZNF12, FOXB2, HMGB1, ZNF658, ZNF165, ZNF705B, ZNF80, ZEB2, MYRFL, ZNF140, GSC2, NFYA, NR4A1, ZNF675, MTA1, LHX4, TAL1, VSX2, LITAFD, SHOX2, ZKSCAN8, DMRTA2, REL, ZNF518B, ZNF625, RFX7, ZNF415, ZNF589, ZNF711, HSFX3, ZNF85, ZNF649, ZNF726, TADA2A, HEYL, ZNF394, THAP7, NR2E3, ZSCAN30, ZNF699, ZNF620, LHX9, SPDEF, NPAS1, OLIG2, ZNF718, BATF3, NRF1, HSFX1, NR1D2, RHOXF2, ZSCAN5A, PKNOX1, PRDM14, THAP5, BCL11B, FOXJ3, TCF23, STAT6, USF2, USF3, NR1I2, PRDM9, ZNF573, ZNF223, ZNF750, JUNB, TFDP1, ZNF662, PREB, ZNF697, ZBTB37, ZNF398, LHX8, RXRG, CREBRF, STAT1, ID2, TSHZ2, SRY, ZFP69B, ZNF585B, ARGFX, HAND2, YY1, GCM1, ZNF429, ZNF587, SAMD11, NKX6-2, MSC, ZNF524, SMAD1, MYCL, DUXB, NPAS2, ZNF670, NFE2L2, ZNF582, JUND, ZNF155, ZBTB46, ZBTB35, PRDM6, ZKSCAN7, SP8, KLF13, ZNF507, SPI1, ARID3B, SETDB2, ZNF644, TERF2, ETV5, ATMIN, FOXF1, JUN, ZNF20, ZNF18, ZBTB24, ZNF814, HHEX, NFIB, PRRX2, GRHL2, NKX2-1, HES3, SUB1, FOXL2, TERF1, MEOX2, GATAD1, ZNF721, FOXF2, BHLHE22, CREB3L4, TFCP2L1, ZGLP1, KLF5, TFE3, LOC728743, MECOM, ZBTB7C, ZNF22, ELF1, CREB3L2, NHLH2, CENPS, ARNT, CREB3, NEUROG1, HOXA13, GATA1, BNC1, CEBPZ, FOXL3, ARID4A, DNAJC2, ZNF90, HOXC13, EVX2, HELT, FEZF1, NKX2-2, NFIL3, ZNF584, ZNF841, GLI3, ZNF229, THRB, HBP1, ZNF559, ZNF569, SRF, ZNF253, ZNF623, HOXB3, ZNF581, KLF7, OTX1, NR4A2, BATF2, ZNF263, TP63, ZNF808, ZNF566, ZNF124, ZNF732, ZBTB7A, ASCL5, KLF12, ZNF700, ZNF611, CSRNP3, POU2F2, LITAF, ZNF627, ESX1, HMX1, ZNF606, ZBTB5, ZBTB17, IRX6, ZNF713, ZFP36L1, ZNF526, ONECUT3, ZNF133, NR6A1, MEF2A, TPRX1, POU6F1, SMARCAL1, ZNF207, RELA, ETV3, HNF4G, ZNF546, CDC5L, NCOR1, NFATC2, RAX, RELB, PPARA, DBX1, POU5F1B, NKX2-3, ZNF480, NFATC1, ZNF121, ZNF333, POU3F1, ZIC1, DRGX, THAP8, RLF, ZNF724, ELK1, ZBTB11, GLIS2, LYAR, PRDM8, MYF6, ZNF385B, ZNF287, EHF, MESP1, ZNF789, HOXA4, HMX3, SMAD6, ZNF572, POU6F2, ZKSCAN4, NR5A2, NR1H3, ATF1, HIF1A, ZNF764, ZNF735, BACH2, HNF1A, SP140, CSDE1, ZNF264, NKX2-8, ZNF461, ARX, GLIS3, ZNF728, ZNF93, DLX6, HIVEP1, FOXD4L6, CDIP1, ZNF322, SMAD4, NFIA, PBX3, TBX22, ETV3L, SMAD5, LBX1, NFAT5, NFIC, ZNF449, ZNF791, ZNF493, ZNF44, DMRTC1B, ZFP64, KLF10, ZNF765, NEUROG2, AFF1, EBF4, ZNF16, ZNF568, MTA2, ZNF618, DLX2, PATZ1, EPAS1, MESP2, ZNF281, ZNF780B, PIAS3, ZNF45, HMGA2, ZKSCAN5, ZNF629, POU3F3, MEIS3, ZBTB33, TFDP3, FOXD4, TOX4, ZNF775, LMX1A, ZNF641, ZNF485, ZNF774, ZNF257, ZNF879, ZXDB, TRPS1, HOXA7, ZNF512, ZNF200, HES6, TSHZ3, BHLHE41, THAP2, NR2F6, ZNF69, FOXD4L1, ZNF771, HNF4A, RBPJL, MYNN, MBD2, ZNF677, ZFX, ZNF496, NEUROD2, ZNF354C, FOXP3, ZNF888, ZBTB34, ZNF8, ESR2, RCOR3, ZSCAN26, ZNF25, ZNF730, ZNF587B, ZMIZ2, TLX1, PRDM10, SNAI2, DUXA, ZNF615, HDX, ZNF417, ZNF709, SOX6, MECP2, SNAI3, MXD3, LIN28B, RFX8, ZSCAN31, ZNF648, PAX4, RARG, CSDC2, ZNF521, LMX1B, ZNF664, TGIF2LX, IRF8, MEIS1, ZNF708, ETS1, ZNF527, AIRE, FOXK1, ZNF396, ZNF723, TFB1M, ZNF57, ZNF766, ERF, ZSCAN16, WDHD1, ZNF761, PIAS2, ATF7, CCDC169-SOHLH2, FOXN3, TCF25, DLX3, ZNF234, CPHXL2, LBX2, TBX2, ZNF510, ZNF710, TFAP2C, FOXD4L4, ZNF727, STAT4, GTF2IRD2B, PITX1, ZNF654, ASCL3, ZNF70, FOXQ1, SOX11, RCOR1, TSC22D1, TFAP4, ZNF671, CENPT, ZNF236, RARB, HMGXB3, PLAGL2, ZNF177, MNT, POU1F1, THAP6, RCOR2, GRHL1, GFI1, FOXD1, HOXD13, ZNF614, ZNF595, ZNF134, NKX3-2, ZBED2, ERG, HSF2, SOX21, JAZF1, ETV2, ZNF296, ZNF479, IKZF2, MYSM1, RREB1, ZNF471, TOX2, ZBTB4, BHLHE23, ZNF334, ZBTB12, ZNF48, MYB, FOXC2, DEAF1, GLI2, WIZ, ZBTB25, MAFG, EGR3, MYT1L, ADNP, ZSCAN5C, ZHX3, BATF, ZNF579, ZNF616, POU2F3, MAFA, HIVEP3, REST, ZNF384, ZSCAN29, TAL2, RFX1, ZBTB32, HSF1, HOXC4, ZNF404, GSX2, BAZ2B, CTCF, NOBOX, HMX2, KLF11, SMAD9, ZNF205, PURA, ZNF418, NFXL1, ZNF326, ZNF439, CUX1, SMARCC2, SALL2, MYCN, THAP3, PGR, ZIM2, ZNF488, HMG20A, EGR1, ZNF689, OLIG3, EGR4, ZNF592, HOXD4, HOXB9, ARID2, ZSCAN9, TBX4, NR2C2, PROX2, ZNF280B, ZNF260, NFKB2, ZNF865, NME2, ZNF285, ZBTB39, KIAA1549, ZSCAN5B, ZNF99, ZNF30, ST18, ZNF84, RFXANK, NKX2-4, ZNF827, ELF3, BACH1, SOX5, ZNF816, HOXB7, ZNF607, ZNF75D, ZNF433, AEBP2, FOSB, CRX, ZNF250, THAP4, TCF7L2, SOX18, ZNF160, TBX20, RUNX2, ZNF3, KLF17, SOX14, NR5A1, ZNF107, ZNF189, ZNF154, TTF1, PROP1, SALL3, HOXB2, CREBL2, ZBTB20, ZIC2, UBP1, NFKB1, SIX3, MSGN1, ZFP57, ZNF688, ZNF646, ZNF684, ZXDC, ZNF749, MBD1, ZNF286A, HOXA9, TFAP2B, SIX6, ZFHX3, CAPN15, ZNF780A, RFX4, ZNF501, RHOXF2B, HOXC12, LRRFIP1, TLX2, ZFY, SCRT1, CREB5, ZNF624, ZNF304, ZNF705A, FOXB1, ZNF23, ZNF283, SOX3, SATB2, ZNF490, KLF9, ZNF800, ZNF503, TWIST1, HOXB5, MEOX1, SOX15, ZNF324B, KLF15, NKX6-1, ZNF716, ZBED3, ZNF256, ASCL4, THYN1, CREBZF, HOXD12, NKX2-5, NRL, TBX15, GLI1, ZNF71, SETBP1, RFX6, DNAJC1, GATA6, CDX4, CLOCK, RAG1, BCL6B, ZNF565, ZNF34, CEBPD, ZNF141, ZNF213, ZNF714, FOXJ1, HOXC5, VENTX, ARID4B, PRDM13, NANOGNB, OTP, MBD4, FOXD2, DMRT3, TBX18, TP53, ZNF7, MYF5, ZNF467, HEY1, NKX1-2, ZNF706, NR2F2, ZNF578, ZNF212, HMGB2, ATF6, ZNF423, PLAGL1, GABPB2, ZNF280C, ZNF222, ZSCAN22, MSX1, ZNF32, FOXO6, EN1, PLSCR1, ZNF613, ZNF436, ZNF785, RXRB, E2F7, NSD2, GPBP1L1, ZNF341, FOXE1, YBX3, SP6, TFCP2, ZNF704, ZNF395, ZNF316, GATAD2B, ASCL2, VEZF1, MLX, ZNF446, ZIC3, ERFL, SMAD2, MIXL1, BCLAF1, BAZ2A, AHCTF1, ETV7, ZNF799, ZNF585A, THAP9, SOX30, ATF2, DLX5, ZNF319, NR1H2, HOXB6, ZNF10, FOSL2, NFX1, LHX1, ZNF534, MAX, RORC, HOXD9, ETV6, ZBTB22, OSR1, ZNF619, ZNF563, POU2F1, ZNF224, NANOGP8, NR3C2, TWIST2, FEV, ZNF599, NFATC3, ZBED4, MYT1, BNC2, TBXT, HES4, FOXL1, FOXS1, ZNF354A, ZNF850, ZFP2, HOXC11, MAF, GLMP, STAT2, DMRTA1, HOXA11, CNBP, ELK3, ZNF777, SCRT2, ZNF696, E2F2, HSFX4, GTF2IRD2, ZNF586, ZNF473, ZNF470, SMAD7, ZNF737, INSM2, ZNF408, ZNF528, ALX1, ZFP91, ZKSCAN2, YEATS4, IRF3, TLX3, BARHL2, SALL4, ANKRD30A, PAXBP1, ALX4, ZNF350, ZSCAN1, PTF1A, GTF3A, ZNF548, PPARD, ZNF729, DMTF1, FOXM1, ZBTB14, ARNT2, ZNF217, VAX2, ZMIZ1, HOXA2, ZNF33A, BARHL1, ZNF722, GABPA, PURG, ZNF280A, ZNF600, ZNF195, SIX5, ZNF143, ZNF552, NPAS4, HOXD8, RBAK, DLX1, ZNF225, TBX5, DMRT1, MYRF, ZNF227, LTF, TEAD3, ZNF831, ZBTB18, FOXA3, PAX6, FOXE3, NFRKB, ZNF571, ZNF329, TEAD1, PHOX2A, ZNF331, TGIF2LY, TULP4, ZNF230, GLIS1, ATOH1, ZNF391, ZNF502, BHLHA15, ZNF695, ARID1B, NKRF, PBX2, ZBTB3, PIAS1, PRDM11, FOXC1, NR1D1, KLF18, PRRX1, ZNF284, BMAL2, MEF2C, ZNF302, CARF, ATOH8, MZF1, ZNF672, L3MBTL4, TSHZ1, BLZF1, ZNF469, ZNF782, ZNF74, ZNF182, ZNF324, NR2E1, CAMTA2, ZNF430, ZNF426, HOXA6, HOXC8, SNAI1, AR, ZNF770, POU4F2, ZFP90, HOXD11, TBR1, NR2C1, ZNF248, ZNFX1, GCM2, ZNF500, IRX5, ARID5B, FOXP1, SOX13, ZNF184, ZNF431, ZIM3, ZNF136, ZNF506, ZIC5, ZNF208, NFIX, SREBF2, ZNF114, ZNF443, TULP1, ZBTB43, SP1, SOX9, HOXA5, SIX2, ZNF747, PRDM2, HES7, ETV1, PIAS4, ZFAT, CPEB1, MBD3, ZNF17, L3MBTL3, ZNF2, MIER1, THAP11, ZNF860, ZNF653, ZNF275, PHOX2B, ZNF367, MYEF2, ZNF778, ZBTB41, LHX6, TULP3, ID4, TGIF1, ZNF530, BARX2, ZNF518A, ATF5, MITF, SOX10, NKX1-1, ZNF343, GMEB2, ZNF362, FOXI3, HLF, TET2, HSFY2, MLLT10, ZFP42, ZSCAN32, HOXD10, ZNF683, NR1H4, FOXD4L3, ZNF529, ZFPM1, RFX3, SETDB1, FOXR1, HMGB4, ZNF660, RUNX1, SPIC, OTX2, RBCK1, YBX1, GBX1, CBFB, ESRRG, ZNF786, ISL2, HMGB3, ZNF383, HOXC9, ZNF891, CPHXL, MKX, ZNF157, THAP10, CENPA, SP3, RUNX3, DMRTC1, CSRNP1, CEBPB, RXRA, CEBPA, NEUROD4, OSR2, IRF7, FOXR2, IRF2, ZNF562, ATF4, ZNF674, MIDEAS, ESRRA, NKX2-6, ZNF385A, PRDM5, MEF2D, ZNF665, KRABD5, AFF3, CIC, ZSCAN21, CREM, ZNF132, LHX5, MNX1, CCDC88A, ZNF682, E2F8, ZNF19, HMBOX1, ZNF484, MYBL1, TMF1, ZKSCAN1, OVOL2, ATF6B, SP140L, ZNF676, DMRT2, DLX4, TSC22D3, ZNF776, ZNF14, ZBTB7B, ZNF559-ZNF177, FOXO1, TOX3, GSX1, KLF6, ZNF783, AFF4, CARHSP1, NR1I3, ZNF517, HINFP, GSC, SOX1, ZNF366, ID1, TBX19, GABPB1, ZNF251, ZEB1, POU5F2, ZFPM2, ZBTB49, ELK4, PBX1, NR3C1, ZNF441, ZNF79, ZBTB8A, ALX3, ZFP41, HAND1, ID3, IRF4, ZNF768, FOXP4, HMG20B, BCL6, ZZZ3, ZNF483, SLC2A4RG, TBX6, LEUTX, HIVEP2, ZNF276, ZNF98, ZNF416, BHLHE40, ZNF33B, PDX1, HEY2, ZBTB1, ZIC4, ZNF532, ZNF705G, ZSCAN12, ZNF273, ZNF181, ZBTB21, MAEL, MLXIPL, ZNF680, ZNF454, ZNF180, MXD4, SMAD3, ZFHX2, STAT5B, TBX1, IKZF1, SPZ1, ZBTB26, SP4, SOX8, ZNF197, CEBPG, NEUROD1, ZNF432, ZNF226, PLEK, ZNF626, SOX2, HES2, ZNF169, ZBED5, GATA5, KLF2, ZFP28, SPIB, ZNF555, PHTF1, ZSCAN10, TCF19, ONECUT2, IRF1, FOXD4L5, GMEB1, ZNF792, ZNF419, ZNF219, SCX, FOXH1, SIM2, ZNF335, HOXB4, ZBTB42, ZNF468, ZNF878, FOXD3, HES1, KLF8, VAX1, SP7, PEG3, ZNF91, FOSL1, ZNF596, MIER3, ZFP69, ZNF691, SOX7, EBF3, ZNF836, ELF4, ZNF211, MYOG, ZNF540, SOX12, TEAD4, ZNF410, ZNF442, HOXB13, ZNF43, ZNF37A, ZNF420, SATB1, TUB, ZNF536, GPBP1, ZSCAN20, EN2, ZNF438, NFYB, ZNF202, SHOX, ZNF486, EVX1, ZFTA, TSC22D4, SOHLH1, DACH2, FOXI1, ZFP30, CDX1, ZNF511, ZNF692, ZNF407, BCL11A, HIF3A, ZNF681, TCF7, ZNF444, ZNF233, ZBED6, TCF3, ISL1, EMX1, TCF7L1, ZNF28, ZNF577, TOX, E2F4, ZNF605, ZNF347, ZSCAN2, VDR, ZNF580, ZNF214, ZFP82, HNF1B, ZNF844, ZNF414, RORB, ZKSCAN3, ZNF609, ZNF491, HMGXB4, ZBTB38, MXD1, ZNF667, ZNF561, LEF1, CIZ1, PARP12, RORA, ZSCAN18, MTA3, LIN28A, AFF2, SOHLH2, ZNF235, CREB3L3, GATA3, DMBX1, FOXJ2, ZNF525, ARID3A, TFDP2, FLI1, GATAD2A, HSF5, ZNF668, ZNF583, PAX8, SP9, ZNF138, ZNF576, HLX, ATOH7, FERD3L, IRF5, FOXA1, ZNF558, FOXN1, MIS18BP1, SIM1, CEBPE, ZNF512B, ZNF835, OVOL1, ZFP3, SMARCC1, CREB3L1, ZNF549, ZGPAT, GBX2, ATF7-NPFF, L3MBTL1, PAX9, ZNF300, ZNF543, FOXG1, IRX4, CSRNP2, IRX3, MYOD1, SP2, LCOR, ZNF497, DDIT3, NR0B2, ZBTB48, ZNF570, ZNF655, ZNF852, BHLHA9, ZNF823, HMGA1, ZFP37, ARID5A, PURB, PITX2, GATA2, E2F3
